Paper: PMC12335816 (part 3 of 13)
Source: Rummagene, which extracts columns of genes from supplementary tables. Genes are given as human symbols even where the study used another organism, and not in the table's order.

Column: NIHMS2099510-supplement-3.xlsx-DLAM_gene_sets-Unnamed_28
Genes (298): NICOL1, ADA2, AAK1, CTSZ, CLTC, DENND10, MPP1, KCTD7, GLUL, TTYH3, RGS1, ADAM28, MRC1, CMKLR1, AKR1B1, FABP3, LYSET, GATM, GOSR1, ARL6IP1, TNFRSF1B, HTRA1, IGFBP4, HAVCR2, RAB13, SGPL1, ABCG1, MSR1, C5AR1, LRP1, CPEB4, ATP6AP1, GPNMB, GGA1, CRTAP, UBA6, ENG, SORL1, NENF, WDR26, CRYBB1, HMOX1, OSTM1, PRNP, DMXL2, PMP22, RNASE2, NINJ1, SMIM30, MMD, ISCU, GPR82, KLHDC8B, FTH1, PLD3, RNF149, HIF1A, SEZ6L2, SLC15A3, GM2A, TPP1, CD84, TPST2, MYO9B, FUCA1, QKI, ABHD12, ZMAT3, ANOS1, PLIN2, BLVRB, SLC38A6, FNIP2, CALM3, FCGRT, PLEKHB2, CANX, MGAT4A, ARL4C, SEC22B, TSPAN4, CSTB, CTSD, TNFRSF14, HOMER3, AMDHD2, TP53INP1, FOLR2, MITF, KCNAB2, TBC1D4, PLA2G15, GPX4, CTNNB1, NCOA4, SLC11A1, PYGL, LY96, CCR1, SMPDL3A, CREBRF, SMYD3, GNS, PDE4DIP, APOC1, CCL3, ATP6V1C1, SIGLEC1, SERINC1, CD163, AKAP6, CD63, HNMT, HS3ST1, HSD17B14, MFSD1, TLR2, CD36, SLCO2B1, C1QA, SNX24, HSD17B4, TGFBR1, LACC1, HEXB, GOLIM4, ATP6V0D2, HEXA, CD68, PILRA, C6orf62, FTL, KLHL24, SAT1, IGF2R, UBL3, TGFBI, SLAMF8, EEPD1, LGMN, CPVL, SLC36A1, NRP1, ADAMDEC1, N4BP2L2, AP1B1, CREG1, TRDN, CYFIP1, PLXDC2, SGTB, ABCC5, NISCH, ASAH1, ZEB2, PRKAR1A, WSB1, SRGN, FAM20C, ATP6V0E1, SGK1, DOCK4, ID3, STAB1, MERTK, LGALS3, ADORA3, RAB31, LIPA, USP53, RNASE6, ADAM9, NPC2, GYPC, MT-ND5, GCLC, EIF4A2, TCEAL9, SNX27, MYO5A, CD28, NAGK, GNB4, CTSS, ATP6V1G1, SUCNR1, VAT1, GPR34, BEX3, CERT1, SDC2, TMEM144, RASSF4, LAPTM4A, PDK4, OTOA, SAMSN1, RAB1A, ZFAND5, UQCRB, MARCKS, DNASE2, NUAK1, BRI3, CNRIP1, ITGAV, TGFBR2, NCEH1, SLC11A2, SLC7A8, TIMP2, ABCA1, KCNE3, GNPDA1, ADAP2, FNDC3B, SQSTM1, SELENOP, RENBP, A2M, FCGR3A, UBASH3B, GRN, SNX6, CTSB, ADI1, LAMP2, PEBP1, DAB2, IQGAP2, APOE, EVI2A, FCGR1A, PLXNC1, PLXND1, RAP2B, SPP1, CTSA, PECAM1, MAF, ATP1B1, TMEM123, SH3PXD2A, RGL1, TREM2, BMP2K, SCARB2, TPD52L2, SERPINB6, IGF1, MGAT1, KCTD12, SLC37A2, VEGFB, RAB42, ANXA6, MTUS1, GAS7, ATP6V1F, OSBPL1A, AP2A2, GSTO1, RNASE1, OAT, MNDA, IDH1, RNF13, TLR4, MS4A7, VSIG4, ATOX1, APLP2, MAFB, ITM2B, GLMP, LHFPL2, SDS, SLC40A1, MBD4, CLN8, FCGR2A, PSAP, ATP6V1B2, PLA2G7, GALC, M6PR, WWP1, NOP10, LAMP1, ATP6AP2, SDCBP, MMP14, NFE2L2, SERPINF1, CDKN1A, NPL, CTSL, PABPC4

Column: NIHMS2099510-supplement-3.xlsx-DLAM_gene_sets-Unnamed_29
Genes (257): CCT5, MIF, HNRNPAB, JAML, PTMS, ADGRG1, DUT, CDK2AP2, FGL2, HNRNPM, SNRPD1, SMCO4, MT-ND6, CD9, ARPC2, RGS16, ARF5, SH3BGRL3, CENPF, RPL18A, CD207, PDCD5, PLEKHO1, NT5DC2, CBX3, RPS14, TOP1, RPS18, SRSF3, RPS19, COTL1, SNRPG, RPL23A, SFPQ, PKIB, PCLAF, LCP1, PSME2, MSMO1, HLA-DQA1, LSP1, FCGBP, PSTPIP2, NUCLEOLIN, GTF3A, TMSB10, RPSA, NOL7, STK17A, PPA1, TPM4, SQLE, FDFT1, CD1E, TLR10, NDRG2, HMGN2, HMGCS1, ASGR2, CFL1, MTDH, PAK1, TIMP1, RPL8, IL1B, TPM3, RAC2, MKI67, H2AZ2, AKR7A2, POU2F2, HSP90AB1, RPL6, EEF1B2, INSIG1, HERPUD1, HMGB1, C1QBP, TPX2, AIF1, IFITM2, GNA15, TMEM97, S100A4, EHD1, ARHGAP9, SET, FXYD5, MT-CO3, S100A8, EBP, ALDH2, ACTB, PPP1R14B, YWHAH, CD74, EIF5A, HLA-DRB1, CIITA, RANBP1, RPS3, ACTG1, ACY3, HNRNPA1, SLC18A2, IGSF6, APRT, RBPJ, RPS7, NME1, VIM, TRPM4, CCT2, ENO1, PPM1G, MT-ND3, LSM4, BTG2, IDI1, ITGB7, CX3CR1, EMP3, APBB1IP, MMP9, JUND, TPI1, DNMT1, TGFB1, DBI, TOP2A, FILIP1L, GAPDH, NHP2, EIF3G, MCM5, ARHGDIB, CHI3L1, RPLP1, ERCC1, BHLHE41, CD1C, LST1, HNRNPA2B1, RPS16, PAXX, TUBA1B, MT-ATP6, RPS2, MARCKSL1, HLA-DMA, PFDN2, FDPS, LSM7, ANXA1, PHF19, PA2G4, TSPO, LTB, PSMC4, DNAJA1, SLC29A1, RAN, DCTPP1, FADS1, CD48, LDHA, SUSD3, ARPC1B, DEK, CORO1A, CCR6, CKB, ARPC3, S100A9, PRDX5, PYCARD, H2AZ1, LMNB1, CKLF, PARK7, CKS1B, LGALS12, MS4A6A, NCF1, FCER1A, DCXR, RPL5, PFN1, ETHE1, AP1S2, SNRPB, SDF2L1, TLN1, FUT7, APEX1, PTMA, PPIB, S100A10, GAPT, IL18, SNRPE, C12orf75, S100A6, PSMB8, RPL7A, RHOC, MYL12B, PPM1N, NUDT8, RPL14, SRSF7, HLA-DQB1, P2RY13, ALOX5AP, NIBAN1, NUSAP1, ICAM3, ACAP1, SUB1, HMGB2, PTPRE, RPL4, RPS5, BANF1, CCDC12, CD52, HLA-DPB1, PLP2, DHCR24, GPR84, H3-3A, TUBB, H4C3, VASP, DDX21, RFLNB, MZT2A, NDUFA12, PRMT1, ACAT2, RPL11, TYMS, ANP32B, DRAP1, STMN1, PLAC8, CLIC1, HLA-DPA1, GSN, RPL22L1, CAMK1, HLA-DRA, ARF3, PRELID1, JCHAIN, NT5C, RPL10A

Column: NIHMS2099510-supplement-3.xlsx-DLAM_gene_sets-Unnamed_30
Genes (245): SC5D, PRXL2A, DBI, GNPDA1, CXCL8, TIMP3, ATP1B1, TMEM97, FTH1, LGALS3, MT-ND5, CTSD, ME1, C5AR1, TTYH3, RDH11, ADAM9, FABP5, CCL4L2, NOP10, TUBA1A, HMGCR, CD83, CYB561A3, A2M, NCOA4, ACP5, SNCA, ELOC, LYSET, SDCBP, CD68, GABARAPL1, ZFAND5, GPR183, ATOX1, HSD17B4, TMEM70, KLHL24, DNASE2, LRPAP1, SLC39A1, RGCC, CSTB, GRINA, ATP6AP1, SCD, PTCRA, PLIN2, SUCNR1, SAT1, IDI1, SLC5A3, FAM20C, MT2A, PRDX1, ZFYVE16, WBP2, UGCG, MPP1, CCL3, TKT, IER5L, WARS1, ATP6V1D, NPL, LAMP2, ATP6V0D2, ATP6V1F, GM2A, GK, DENND2D, TIMP2, GPNMB, C3AR1, RALA, CEBPB, ANXA4, SERPINI1, SLC11A2, PLA2G7, GLMP, ITGAX, PDE4DIP, RAB20, CTSZ, RIT1, MITF, IL4I1, BRI3, ATP6V1B2, MMP14, TGFBI, FDFT1, ATP6V0B, TREM2, RAB1A, HM13, ARL4C, HTRA1, ELL2, SIRPA, APOE, FTL, TNFRSF14, TMEM144, LIPA, ATF3, PHLDA1, MAP1LC3B, GSR, APOC1, HMGCS1, CDS2, GYPC, RHOQ, SGTB, SQSTM1, RASGRP3, BCL2A1, ATP6V1G1, RGS1, PSAP, SRGN, SQLE, FUCA1, TXN, LIMS1, AMDHD2, P2RX4, ABCC5, RRAGC, ACAT2, HSD17B14, COXFA4L3, GSTO1, RRAGD, HMOX1, SLC15A3, ASAP1, IGF2R, LGMN, IQGAP2, GOLIM4, CD63, FADS1, GPX4, SLC16A10, TXNRD1, GNB4, CTSB, SGK1, LITAF, ADAMDEC1, GLA, MSMO1, VAT1, FDPS, LPL, GRN, CYP27A1, ABHD12, GABARAPL2, MCOLN1, CLN8, PGD, ASAH1, GNA13, GADD45B, CREG1, ANXA2, SOD2, NUAK1, M6PR, MGST3, HEXA, MGAT1, TALDO1, NFE2L2, LY96, RNF13, NEU1, ARID5B, LGALS1, CCL3L1, TCEAL9, SDS, RAB13, CST7, INSIG1, ALAS1, MSR1, STARD4, RAB42, SMS, FNIP2, SLC17A5, CD52, CXCL16, CYSTM1, KLHL6, DHCR7, SLC11A1, CTSA, HEXB, LAMP1, DUSP4, CTNNB1, MYO1E, CD9, GCLM, FABP3, PILRA, NQO1, RENBP, CCL4, SPART, MRPS6, PLAUR, GNS, FERMT3, RAP2B, ANXA5, CERT1, CD84, CTSL, NAGK, MAFB, ZC3H12C, TGFBR1, CHI3L1, CCL20, TFRC, SOAT1, RTN4, TNFAIP2, CADM1, HTRA4, NAMPT, SPP1, HAVCR2, IFI30, GLUL, OLR1, GCLC

Column: NIHMS2099510-supplement-3.xlsx-DLAM_gene_sets-Unnamed_31
Genes (301): NUCLEOLIN, H4C3, RPL8, P2RY13, P2RY6, LTC4S, RPL35A, DEK, RPL21, NCF1, TPX2, SLA, HMGB2, CAP1, AIF1, C3, PARK7, CLTB, VSIR, RPS6KA3, PSME2, RPS3, UQCRH, RPL34, RPL18A, MTDH, PAK1, YWHAH, PYCARD, PLD4, HERPUD1, STK17B, EFHD2, RPL37A, TMSB10, EEF1B2, SRSF3, RBPJ, TOP1, YWHAB, RPL3, FILIP1L, ICAM3, C12orf75, RPL24, LTB, ASGR2, TMA7, NME1, S100A9, NAA38, RPS19, ABCC4, HACD4, GPRIN3, RFLNB, CLEC10A, RHOG, RPLP2, MKI67, INPP5D, RPS11, NCF4, RPS15A, DOCK8, HLA-DRA, UQCR10, ACY3, AKNA, TAGLN2, CX3CR1, MKNK1, COTL1, DCTPP1, CORO1A, STK17A, CCND1, DAPP1, OTULINL, TYMS, PALD1, CSF1R, PARP1, ADGRG1, PLAC8, LST1, MEF2A, TXNIP, ITGB7, CD1E, CKS1B, RPS26, NDUFAF8, ZFP36L2, ACTG1, GIMAP4, RPL27A, SH3BP1, CAMK1, SAMHD1, CD1C, VAMP8, RPL37, CYSLTR1, TIPE2, APRT, RAN, C1QBP, SRM, RPL7A, TPM3, HLA-DPA1, H2AZ2, IL6ST, FCGRT, FFAR4, ACTB, CENPF, BIN2, PRKCA, APEX1, RPS2, TUBA1B, CCND3, PHPT1, PPM1N, RPS16, S100B, FPR1, CIITA, ID2, CKB, IFITM2, APBB1IP, RXRA, ATP5IF1, CTTNBP2, IL18, RPSA, RPL28, TUBB, FKBP1A, OLFML3, LCP1, RPL10A, RPL31, CARD9, PKIB, DUSP23, SIGLEC10, GNA15, EZR, RPL13A, RPS27, CCDC85B, TSPAN33, KCNK6, ARHGDIB, RPS13, PLEKHO1, RUNX3, HNRNPA2B1, CD4, HCLS1, AKR7A2, AGR2, CTNND1, HLA-DQA1, RANBP1, SPN, SFMBT2, RAC1, HNRNPA1, ARPC2, RPL27, TOP2A, FGD2, PRPF38B, LSM7, RNASET2, ACTR2, NHP2, RPS5, RPL6, RPL13, MS4A6A, CCR6, RPS15, RPL4, PARM1, C1QA, MEF2C, RGS19, NDRG2, RPL36, CKLF, CALM2, RPN2, CYBA, RGS18, NASP, TGFB1, RPL38, CST3, HMGN2, ADGRG5, RPS25, PPP1R14B, FCGBP, CD74, RPS14, PPM1G, TLR10, RPL32, ANXA1, RPS3A, HLA-DRB1, ANP32B, NDUFA12, C1orf162, GAPT, TMPO, FGL2, GLIPR1, ALOX5AP, HLA-DPB1, IL17RA, CNN2, CFL1, CALCOCO2, TIMP1, CDK2AP2, PGA5, PRKDC, GPR84, RPS18, FYB1, ALDH2, ARHGAP9, RPL30, PLBD1, RPS21, ABI3, PRELID1, MT-ND1, GRK2, HNRNPAB, TESC, IL1B, DUT, RPL14, RB1, MYO1F, EHD1, H2AZ1, CD207, HMGB1, RPL23A, PIGR, RPS29, UQCRQ, FNBP1, RPL5, FCER1A, S100A8, MBNL1, ITGAM, MARCKSL1, NUCKS1, SNRPB, HLA-DMA, VASP, ERCC1, RPS23, GMFG, RPL41, NT5DC2, MLEC, CYBB, SNRPD1, HLA-DQB1, COMMD6, SUSD3, PCLAF, CD33, PREX1, RPS8, SSR1, S100A4, STMN1, RETN, PPA1, ARPC1B, RPL35, GDI2, PSMC4, PFN1, CPED1, MYH9, PA2G4, PTMA

Column: NIHMS2099510-supplement-3.xlsx-DLAM_gene_sets-Unnamed_32
Genes (27): AGAP1, ATAD2, MMS22L, ATAD5, MED12L, HELLS, CEP128, PLAT, BRCA1, DNMT1, TUBA1B, CCDC18, KNTC1, BRCA2, EZH2, RFC3, HMGB2, MCM5, NASP, NUSAP1, MCM6, POLA1, CENPP, SMC4, KIF20B, KIF22, FILIP1L

Column: NIHMS2099510-supplement-3.xlsx-DLAM_gene_sets-Unnamed_33
Genes (364): DOCK3, DPY19L1, SCAPER, ELF2, MCUB, SRBD1, ZNF43, RIF1, MAGI3, CENPP, NAP1L4, CTDSPL2, RNGTT, HAT1, DPH6, PDS5B, BICD1, SFMBT1, DSN1, ZRANB3, FIRRM, MYO19, VPS13A, ZNF718, GPHN, RAD18, LMNB1, ST7, HSP90AA1, ZNF100, EED, NCAPD3, TMPO, DNAJC1, CDK5RAP2, NUP205, HNRNPF, ELOVL5, NUP107, DIAPH3, USP37, MT-CO1, POLA1, NSD2, STAG1, TPR, UGGT2, MSH3, DDX46, GMPS, SCLT1, CEP295, FAM111A, LMO7, MCM3, BAZ1B, FUT8, CPAP, RHEB, UBA2, FANCC, RDX, DEK, PTMA, TTI1, KIF15, SIK2, HNRNPR, CSE1L, ULK4, FANCD2, ANO6, PARP1, ANP32B, BRI3BP, OXCT1, ANKRD26, PRIMPOL, LIN54, SFXN1, TADA2A, FADS1, TFDP2, BRIP1, EFCAB11, GINS1, RFC1, LIN52, PAXBP1, SPIDR, CDIN1, SLF2, RB1, MPHOSPH9, MSH2, AHI1, MCU, ATP1B3, PIGU, VRK1, KNL1, PKP4, CBFB, RFWD3, HPRT1, SLC1A4, CCP110, MCM8, PSIP1, ARL6IP6, NETO2, NSD3, MLH1, NIBAN1, KIF2A, CACNA1D, DDX11, RALY, POLD3, POLA2, DRC8, CCDC14, CEP89, RFX2, SMCHD1, NFATC2IP, RTN3, LCLAT1, PHACTR2, RASSF1, RABEP2, KPNB1, ATL3, FCGBP, DNMT1, CIT, S100PBP, BRCA2, SFI1, MAP3K20, NACA, RBBP7, LARGE1, XRCC5, SAE1, PAXIP1, TOP6BL, ILF3, SMC5, HACD3, GLUL, TSPAN5, PHTF2, SLC20A1, KNTC1, TNPO3, SUZ12, RAB27A, NCAPG2, SMC1A, BLM, RFC3, ZNF83, ATAD2, CKAP5, ERC2, FDPS, ANKRD36C, DHX15, MAGI1, NOD1, TUBB, LIG1, LCORL, DNAJC9, SMC6, TCF19, DTL, HMGXB4, USP12, GALNT10, XYLB, INTS7, TUBA1B, FUS, YWHAQ, CBX5, FARP1, CHEK1, ORC3, PRIM2, SEPTIN9, IPO7, OLA1, TAF15, SCMH1, C21orf58, AFG2A, PRIM1, CMSS1, NDUFAF6, CENPI, DPYD, CCDC18, NNT, CHEK2, RBL1, TTLL5, KIAA0825, CHCHD3, SIMC1, XPO1, TRA2B, DHFR, IQGAP1, CLSPN, NASP, RBBP4, NUP160, DUT, PAK1, CASP8AP2, MGMT, FANCA, SREBF2, MRE11, HLCS, HLTF, UHRF1, TTF2, NPAT, UBAP2, CNOT10, C2CD3, WRN, TACC3, ASPH, CHAF1A, METTL15, CEP152, HNRNPH1, POLE2, CEP57, CNTLN, CENPU, EAF2, HELLS, MCM5, TOPBP1, SLF1, POLQ, SUGP2, PLXNC1, DIAPH1, MELK, MCMBP, SMAD6, GSTCD, TRIM37, CDKAL1, RPA2, ATAD5, PBX3, SPATS2L, EXOC6, CEP128, MMS22L, SUPT16H, KLHL22, WWOX, DNA2, H2AZ2, IDH2, NDC1, CENPK, EZR, CEP192, PRKCA, ADNP, PRPSAP1, ACTN4, TMEM163, NUCKS1, SMC4, RNF168, EZH2, TFDP1, STK32B, SLC71A2, MROH1, BARD1, SRPK1, RPA1, UTRN, LRP8, CENPC, PHLPP1, LNPK, SRSF2, PARD3B, SANBR, NUP58, E2F3, ZNF367, CTDSPL, RAD51B, FANCI, FAF1, NRP1, NUP155, DLG1, ZNF90, ALMS1, PGP, HP1BP3, EIF2AK2, FANCL, HACE1, TUBGCP3, SRSF10, ARHGAP20, SPATS2, PRKDC, GLMN, TNFAIP8, PCNT, SMC3, YBX1, BRCA1, HAMP, CGAS, ZNF519, COA1, RBFOX2, SRSF4, AGAP1, RSRC1, IPO9, RAD51AP1, POLE, TRAPPC9, WDHD1, GPR137C, VKORC1L1, CERS6, ABHD3, DERA, PDE7A, ANKRD36, TBCD, NUP210, RBM14-RBM4, ZGRF1, CEP43, DDB2, MAST2, B3GLCT, NLGN4Y, STAB1, REV1, WDR76, ITGB3BP, KIF20B, SFXN5

Column: NIHMS2099510-supplement-3.xlsx-DLAM_gene_sets-Unnamed_34
Genes (21): OAS3, ISG20, OAS2, RTP4, NLRC5, XAF1, IFI44, HELZ2, DHX58, IRF7, USP18, IFIT2, OASL, ST8SIA1, RSAD2, RNF213, CMPK2, STAT2, CHIC1, ISG15, AKT3

Column: NIHMS2099510-supplement-3.xlsx-DLAM_gene_sets-Unnamed_35
Genes (74): PLK1, NDC80, CDT1, HPSE, MCM2, POLE, TOP2A, UHRF1, UBE2T, E2F8, CCNB2, TK1, RAD51, CENPE, AURKB, ASF1B, RRM2, HMMR, CDCA3, KIF2C, POLE2, WEE1, LMNB1, CDCA8, CDCA5, PRC1, TRIM59, DNA2, SLC43A3, CCNA2, CCNE2, MELK, BUB1, WDHD1, ANLN, POLA1, MCM6, UNG, NUSAP1, SPDL1, BRIP1, KIF23, CDK1, ARHGAP19, DHFR, CEP55, GPSM2, MCM5, UBE2C, BIRC5, TIMELESS, RACGAP1, HELLS, NUF2, KIF11, CENPF, TCF19, PBK, CBX5, LIG1, MKI67, STIL, CKAP2, FIGNL1, GINS1, ASPM, MIS18BP1, CCNE1, CKS1B, NCAPG2, AURKA, MCM10, SMC4, DUT

Column: NIHMS2099510-supplement-3.xlsx-DLAM_gene_sets-Unnamed_36
Genes (59): SLC1A5, CD40, TMEM178A, SLC7A1, TUBA1C, RAB11FIP1, OLR1, SLC7A11, CD300LF, CCR7, IGFBP5, TSPO, IGF2R, TUBB6, GPR65, SLFN5, IQGAP1, XDH, IKBKE, VCAM1, IL1RN, ITGA4, CXCL10, HINT1, PLXND1, EZR, GSN, MAPKAPK2, IFITM2, NFIL3, KCNA3, PLAUR, TNFAIP2, LMNA, EHD1, ALCAM, IFITM1, C3, GCNT2, ASNS, IFITM3, C19orf38, RBMS1, CRIP1, ADAM8, CXCL13, CLIC4, ATF5, SLAMF8, CD300LB, ITGA5, TMEM154, MTHFD2, OPTN, FGR, RASGEF1B, CYBB, TKT, CD44

Column: NIHMS2099510-supplement-3.xlsx-DLAM_gene_sets-Unnamed_38
Genes (71): ITGAM, MT-CO3, MT-ND5, FCGR3A, SERPINB6, FSCN1, FCGRT, RNASET2, PLBD1, CCND1, MT-ND3, SMYD3, CX3CR1, INSIG1, CYBB, NPC2, MT-ND2, BST2, FCGR1A, MT-ATP6, STAB1, IDI1, MT-ND4L, IFI6, FADS1, FDPS, MT-CO2, DHCR24, IGF1, ID3, CMKLR1, S100B, MSMO1, FTL, CRYBB1, NISCH, TMIGD3, C1QB, HMGCS1, RNASE2, ID2, S100A9, NRP1, C1QC, CD33, BIN1, ADAP2, ACAT2, IDH1, MT-CYB, FDFT1, DAB2, C3, RETN, MTUS1, IGFBP4, PGA5, MNDA, SQLE, PLD3, VSIG4, AGR2, MT-ND4, TUBA1A, C1QA, SERPINF1, MAF, GATM, CD163, SCD, CLEC11A

Column: NIHMS2099510-supplement-3.xlsx-DLAM_gene_sets-Unnamed_39
Genes (104): PKIB, PTMA, PCLAF, HMOX1, JUND, JAML, SQSTM1, HLA-DPB1, ATP2B1, CLEC10A, DUT, CST7, PHLDA1, SUB1, ACY3, DEK, APOC1, PRDX1, HMGB2, LGALS3, VIM, SLC18A2, ANP32B, CD9, TPX2, HMGN2, SMS, LTB, STMN1, RGS1, PPA1, HERPUD1, CSF2RA, PTMS, HLA-DQA1, GPNMB, H2AZ1, HMGB1, BHLHE41, FCGBP, SPP1, FTH1, CALM1, RAB42, CKLF, OLR1, FXYD5, LMO4, IVNS1ABP, RPS21, CIITA, TOP2A, YWHAH, NUSAP1, CD63, CD74, CCL4, CD1C, CD52, TYMS, FABP5, PLSCR1, ARL4C, CENPF, SMCO4, CDK1, S100A6, BASP1, ASAH1, HLA-DRB1, TXN, NAP1L1, SH3BGRL3, LCP1, RBPJ, CTSH, LSP1, FCER1A, CCL3, RUNX3, LITAF, CD1E, CD207, AP1S2, CTSB, CTSD, SLC29A1, ANXA2, ABCA1, HLA-DQB1, HLA-DRA, MKI67, MMP9, HLA-DPA1, HLA-DMA, CBX3, LGALS1, H4C3, C12orf75, PLA2G7, CYP1B1, CD14, APOE, S100A10

Column: NIHMS2099510-supplement-3.xlsx-DLAM_gene_sets-Unnamed_40
Genes (124): IL1RN, PNRC1, MALT1, TXNIP, NAMPT, TMCC3, SYNGR2, HLA-DPB1, CHST2, REL, PLEK, MPZL2, TMT1A, SERPINB9, TSPAN33, PTMS, IRF4, PILRA, BASP1, PALLD, RAMP1, LYZ, IER5, PHLDA1, IFITM2, CDKN1C, GPX3, JUND, CD83, BTG1, FAM107B, ENTPD1, CXCL16, DOK2, CYTIP, CREM, B4GALT1, BHLHE41, CD1E, HLA-E, CD1C, BAIAP2, LAMP3, COXFA4L3, YPEL3, TIFAB, SMAP2, MTR, PXDC1, CLEC10A, GPRIN3, GPR183, SAT1, NIBAN1, ORAI2, JAK1, ATP1B3, BID, HLA-DOA, HLA-DPA1, CIITA, FTH1, RALA, HLA-A, CST7, PEA15, HLA-DQA1, SUB1, NOPCHAP1, PLAGL1, FGL2, S100A10, HLA-B, PKIB, TYMP, HLA-DRA, PRDX6, HLA-DMA, NAP1L1, ETS2, H3-3A, IL7R, CXXC5, CD86, FABP5, CD207, RBPJ, PPM1N, HLA-C, CD9, CMTM6, SLC18A2, CST3, TIMP1, FXYD5, TNFRSF18, JAML, ALDH2, CCL22, SRGN, NET1, DAPP1, HLA-DRB1, PSTPIP2, GAPDH, ITGB1, HLA-DQB1, CD74, IL10RA, PLSCR1, CYRIA, CSF2RA, S100A6, PPA1, GPAT3, NABP1, FCER1A, CTTNBP2, SYTL3, EMP3, ZNF706, DENND1B, HERPUD1, ASH1L

Column: NIHMS2099510-supplement-3.xlsx-DLAM_gene_sets-Unnamed_41
Genes (95): PSME2, MT-ATP6, NUDT8, RPL10A, S100A9, FDFT1, C12orf75, FUT7, RGS16, AP1S2, SLC29A1, CD1C, GPR84, DBI, ACAP1, ACTB, PPM1N, LTB, PPA1, MIF, PYCARD, RPL4, IL17RA, APBB1IP, RPS18, LSP1, NCF1, EEF1B2, FCGBP, PRELID1, STK17A, RPL22L1, NUCLEOLIN, CORO1A, ASGR2, CCT2, YWHAH, IFITM2, C1QBP, VASP, RPL6, JCHAIN, RPS2, HLA-DPA1, LCP1, PSMC4, S100A4, GTF3A, HSP90AB1, PPP1R14B, EIF5A, RPL5, APEX1, HLA-DPB1, SUSD3, RPL8, FDPS, ACY3, DDX21, ACTG1, PTPRE, RFLNB, PLEKHO1, RPS14, CKB, PLAC8, RPL18A, FILIP1L, PLP2, S100A8, RPL23A, RPL18, PSMB8, IL1B, MYBPH, CX3CR1, TSPO, CKLF, ADGRG1, NME1, ICAM3, ALOX5AP, HERPUD1, RPL3, TOP1, CCR6, TLR10, ACAT2, LGALS12, APRT, RPSA, RPS7, COTL1, EBP, RPL7A

Column: NIHMS2099510-supplement-3.xlsx-DLAM_gene_sets-Unnamed_42
Genes (140): FXYD5, CARD9, TRPM4, EHD1, FBXO2, TEX30, CLEC10A, CIITA, PTMS, DSE, ANXA1, P2RY13, ERCC1, VIM, PSMB9, SH3BGRL3, PSTPIP2, CD1E, FGL2, MS4A6A, HLA-DPA1, LST1, SLC18A2, NCF1, CALM1, ALOX5AP, SUB1, PRDX5, RBPJ, PPP1R12A, RHOG, NIBAN1, HLA-DPB1, REEP5, TLR10, DENND1B, IGSF6, HLA-DQB1, S100A4, TACSTD2, ACTG1, KCNK6, SPTBN1, CD74, TSPAN33, TMSB10, FAM89B, SPINT2, PFN1, COTL1, HIP1, SLC38A2, JCHAIN, TXNIP, C12orf75, ACAP1, FCGBP, CD207, LGALS1, JAML, MYL12A, ARPC1B, RUNX3, PYCARD, GNA15, AKR7A2, FAM107B, CDK2AP2, YWHAH, ICAM3, CNN2, PLP2, CD1C, ALDH2, CKB, CST3, IFITM2, PPA1, CD1A, HLA-DMA, JUND, LIMD2, SSPN, TLE5, PRELID1, FILIP1L, PKIB, PLAC8, ACTB, CLNK, AP1S2, GAPT, MARCHF1, PLEKHO1, FGR, S100A10, LTB, PAK1, HLA-DOA, CLIC1, STK17A, HLA-DQA1, LCP1, IVNS1ABP, IL18, GCA, MTR, HLA-DRB1, BHLHE41, KRT18, LSP1, ASGR2, SLC29A1, SMCO4, PPM1N, RPS19, CCR6, CD9, PRKCB, MPZL2, STK17B, FLNA, VASP, GLIPR1, CTTNBP2, MYOF, CCND3, BASP1, RHOC, S100B, CDC42BPA, COMMD6, S100A6, FUT7, GDI2, HERPUD1, FCER1A, HLA-DRA, PEA15, MYL12B

Column: NIHMS2099510-supplement-3.xlsx-DLAM_gene_sets-Unnamed_43
Genes (348): SUPT16H, TYMS, SKA2, ORC6, GGH, SNRPG, GINS2, PGAM1, C1QBP, RIF1, ARPC5L, ACAT2, EXOSC9, PCLAF, S100A4, NSD2, COPS3, TRA2B, DNAJC9, DCTPP1, MRPS26, ERH, C21orf58, YEATS4, CKLF, SLC1A5, BARD1, CCT6A, TUBA1B, CBX3, CHAF1A, FADS1, NHP2, MRPL17, SMC4, HMGA1, LSM5, POLR2I, CCT2, PPP1R14B, HACD3, WDR76, DTL, RPL35, C12orf75, EZH2, ALYREF, DSCC1, DDX46, DKC1, MND1, RPA1, PXMP2, HDAC2, TFDP1, TIMCC, CHEK1, VRK1, MT-ND6, LDHB, WDHD1, NUDT8, MCM4, HPRT1, HNRNPDL, MCMBP, UBE2T, RPS26, FANCA, CDC6, DHCR24, GMNN, IFT25, PARP1, ARL6IP6, SRRM1, TMPO, KIF20B, RBBP8, EIF4EBP1, PPA1, FEN1, RBL1, SRM, HSPE1, SRSF3, FKBP4, PHF19, CYCS, CCNE2, TMEM106C, PDCD5, POLR3K, UBA2, RFC1, ZNF367, NOP56, ATAD5, NCAPG, SNRPA1, TAGLN2, ATAD2, HSPD1, RAD51AP1, STMN1, NUCLEOLIN, CDT1, ACTB, XPO1, RMI2, CDK1, POP7, TUBB, BRIX1, PA2G4, SIVA1, RFC4, HELLS, DSN1, HNRNPF, YWHAQ, TUBB4B, LSM3, MYBL2, NASP, COTL1, POLD3, CENPU, E2F2, MAD2L1, HSP90AA1, EXOSC8, MCM3, RPA2, DHX15, RANBP1, FIGNL1, CSE1L, POLE3, LSM4, EIF1AX, HSPA8, SNRPF, CBX5, HMGB1, SET, MZT2A, ATP5MC1, CAND1, MCM10, HNRNPA3, BAZ1B, DTYMK, CTNNAL1, CENPX, TIMELESS, MIF, CARHSP1, HNRNPU, HMGN2, H2AX, PRIM1, LSM7, SNRPE, PKMYT1, FAM111B, EIF5A, PTGES3, BRCA1, KNL1, SVIP, PSMC3, DUT, PAICS, HMGB2, PPM1G, NUCKS1, TPI1, ITGB1BP1, TIPIN, PGP, PRKDC, FDPS, CACYBP, IDH2, RBBP4, SAMD1, EBP, SNU13, SMC2, SNRPD1, SRP9, CLSPN, PRDX2, ANP32B, SSRP1, NOLC1, HSP90AB1, LIG1, DHFR, CEBPZ, RAD51C, ACY3, USP1, SNRNP25, SRSF7, CCL2, POLD2, HIRIP3, ESCO2, IMPA2, CDK4, UHRF1, IPO5, TEX30, SAC3D1, RETN, CASP8AP2, CENPW, SLBP, MMS22L, WEE1, NUDC, CKS1B, RPA3, MCM8, SLIRP, SDF2L1, BRI3BP, POLA2, NME1, PAXX, SMC1A, FBXO5, CLNS1A, NXT1, CCDC85B, NETO2, BTG3, HNRNPR, MCM2, RBBP7, MSH6, CKB, CEP78, NUSAP1, SHCBP1, GSTP1, TTF2, EEF1E1, ASF1B, PPIA, CDC45, MCM7, H2AZ1, RRM2, PCNA, SF3A3, RAN, HAT1, BOLA3, MCM6, NAP1L4, LDHA, LRR1, TUBG1, MRPL18, SRSF2, KPNB1, TMEM97, UQCC2, MRPL12, SNRPB, MRPL57, CENPM, MKI67, MSH2, LSM2, RRM1, ATP5MC3, DCK, HNRNPAB, ENO1, FAM111A, CENPH, ILF2, CHCHD2, UNG, ZWINT, NME4, DEK, HNRNPD, RPL22L1, ODC1, TMEM160, HMGN1, FABP5, VDAC1, HNRNPA2B1, XRCC5, SERBP1, MYO19, BRCA2, PSIP1, GMPS, TCF19, SMC3, SUZ12, CMC2, UBE2I, H4C3, TOP2A, SLF1, FANCI, MRPL11, GGCT, PSMG1, EIF5B, LMNB1, CDCA7, SMCHD1, TOPBP1, TPX2, NOP58, POLE4, MCM5, RFC5, NCAPD3, TOMM40, CENPK, PTMA, NAA50, MELK, RFC3, RPL39L, SFXN1, TK1, SNRPD3, RFC2, MRPS34, SRSF10, DNMT1, E2F1, XRCC2, NUP62, BLM, MTHFD1, PSME2

Column: NIHMS2099510-supplement-3.xlsx-DLAM_gene_sets-Unnamed_44
Genes (614): SET, PPM1G, CENPS, KIF4A, SVIP, GMPS, SMC3, JADE1, KIF18A, TYMS, POC1A, WDR76, MRPL27, SACK1D, MAZ, TPI1, HADH, GNB2, TAGLN2, ECT2, CENPC, ORC6, CDC25B, MCM10, H2BC15, H1-2, CKLF, CEP57, HNRNPA1, GINS2, TRIP13, ACOT7, NDC80, CIP2A, CCT5, SPAG5, H2AC12, NCAPD2, BUB1B, SLC25A1, BRCA1, DHX9, HNRNPR, HIRIP3, SAE1, HJURP, LIG1, SKA2, SNRPA1, KIF5B, RHNO1, CHD4, AURKA, UQCC3, FOXM1, MND1, CEP55, LMNB2, KIF20B, SRSF2, CDT1, MCM5, ACTL6A, KIF11, H2AZ1, BRI3BP, B3GNT5, NUP155, E2F7, UBALD2, DNAJC9, TMEM14B, DYNC2I2, BRCA2, CNTRL, MCUB, CIT, NCAPH2, HNRNPDL, XRCC6, DEPDC1B, CTCF, SMC1A, PCLAF, VIM, SNRNP25, SF3B2, NIBAN1, TMEM109, SRP9, ENSA, ANAPC11, FKBP3, CENPF, MACROH2A1, CENPM, DLGAP5, MELK, ACYP1, TUBA1A, ARHGAP11B, LBR, CEP78, CCDC18, DEPDC1, SKA3, DBF4, RAD23A, ID2, PBRM1, TRIR, KIF2C, MAGOHB, PSMA7, RAB8A, RPL39L, RECQL4, TUBB, VDAC3, CENPE, NUDT1, KMT5A, TRIOBP, DERL3, ACAT2, BANF1, NRM, SKA1, H2AC20, YWHAH, SMC4, PPDPF, PGAM1, CALM2, SGO1, CDC25C, RGS16, SAPCD2, DDB2, YWHAE, MCM7, GUSB, MRPS16, CENPK, CFL1, STMN1, TUBA1B, CDCA5, MCM4, DNAJC21, SPC24, HELLS, ANP32E, EZH2, MCM8, SFPQ, GTSE1, DIAPH1, LSM5, XRCC5, SNRPD3, PMF1, MCM6, GINS1, RECQL, MIF, LSM4, MASTL, ARHGAP11A, H1-3, COX20, SRSF7, TPR, BARD1, KIFC1, TPX2, SRSF3, NASP, YBX1, FANCA, SLC29A1, HLTF, HMGXB4, ZWILCH, COPRS, CCNB2, BHLHE41, CSE1L, KLF6, EXOSC8, PAXX, RFC2, ATAD5, RAD51C, C21orf58, HMGA1, UBB, UHRF1, ARHGEF39, MXD3, ASF1B, DUT, TMEM258, CACYBP, HMGN2, H2AX, PXMP2, FDPS, VPS29, NDC1, MZT1, COA1, PLK4, RBMX, H2BC9, CDC45, CDKN2C, H1-10, MPHOSPH9, PARP2, FAM111A, TUBB4B, EIF4A3, H1-4, CDCA4, RUNX3, CHAF1A, MMS22L, COPS3, INSIG1, HDGF, ENY2, ECI1, SMC6, SHCBP1, TMEM97, PKM, LMNB1, SLC2A4RG, NUMA1, PDS5B, NCAPH, HP1BP3, CTNNAL1, FADS2, EMC9, TUBG1, PSMC3, TFDP1, HMGB3, GAPDH, ZDHHC12, CHCHD2, CCL2, DSN1, RABL6, EBP, HNRNPUL1, BRIP1, UBE2S, TPM3, ERG28, CMC2, SNRPG, SMC2, FUS, RBX1, RRM1, CCP110, RPA2, TMEM107, NSD2, NOP56, TMEM106C, ANP32B, SLC25A5, SRSF4, BAX, SNRPD1, ILF2, RBBP7, PSMC5, KHDRBS1, KIF15, PLK1, PIF1, RIF1, ESPL1, DNAJC8, FIGNL1, KHSRP, NUSAP1, ERH, FAM111B, SPDL1, MCM3, BUB3, HNRNPM, PCBP1, CCNB1, CDCA8, RANBP1, CBX3, TMPO, DCP2, RPS27L, CDKN2D, CENPU, CKS1B, RAD51AP1, NUP62, DCTN3, TIMELESS, CALM3, PKMYT1, PRC1, SRSF10, DHFR, MSH2, CLSPN, HINT2, UBA2, HNRNPD, CCNE2, RAD21, CEP350, PSMB2, NCAPG2, LSM2, CEP152, CDKN1A, CKAP2L, CD1C, COX8A, PRR11, GSTP1, ALYREF, HSP90AA1, ARL6IP1, SLBP, HAUS8, TMEM160, PARP1, LSM8, SNRPE, CDC6, E2F2, HAT1, PRIM1, HPRT1, GNAI2, CDCA2, SRRT, MRPL18, ID1, KPNA2, HNRNPH3, KNTC1, PRDX3, H3-3A, KIF22, TACC3, INCENP, SIVA1, CENPN, ANLN, TPGS2, CENPL, BLM, CCDC167, POLD3, CDK5RAP2, PA2G4, RPA1, PSMD2, SEPTIN7, FADS1, BRD7, CCNF, BAZ1B, VRK1, MT-ND6, SPC25, EIF1AX, CKAP2, RRM2, NUCLEOLIN, MYBL2, PAICS, DTYMK, ALDH7A1, IDH2, PTBP1, EXOSC9, FDFT1, COMMD4, LDHA, PRKDC, TCP1, SAP30, ARPP19, XPO1, ZWINT, HMGN1, UBE2I, G3BP1, MEA1, MRPL11, PSME2, YEATS4, STK17A, CKAP5, TRA2B, CBFB, DNMT1, RBM25, ITGB3BP, IPO9, CENPX, PSMG2, AURKB, POLQ, SAMD1, COQ2, HMMR, KNL1, RPSA, RBL1, SRRM1, COX17, MBD2, NUCKS1, OIP5, PRDX2, RMI2, SUPT16H, PTMA, KIF2A, RHEB, PTGES3, MIS18A, TOPBP1, ILF3, DONSON, KPNB1, HAUS1, GPAA1, BIRC5, RBBP4, GGH, RALY, PSMA4, NETO2, RBBP8, ENHO, PNRC2, HMGB1, SMCHD1, NME4, H1-5, RFC3, HTATSF1, PGP, RAN, SNRPB, MKI67, PABIR2, CDKN2A, CENPW, TOP2A, POLA2, CDC20, PCNT, NUCB2, JPT1, TCF19, HNRNPU, NONO, PPP1CA, KNSTRN, E2F8, ITGB1BP1, AP1S2, POLE4, DCK, C9orf40, MZT2B, MZT2A, DIAPH3, MTHFD1, SUZ12, DSCC1, SASS6, ZFP36L2, SNRPF, SUB1, TK1, AKR7A2, CCDC14, MRPL51, S100A8, USP1, CHEK1, RNASEH2C, PIN1, TRNAU1AP, PCNA, CDK1, H4C3, UBE2C, NUP50, ANXA1, CKS2, RPA3, HNRNPF, H2AZ2, HMGN5, PAFAH1B3, EIF5A, CENPP, SMARCB1, CCNA2, NEK2, IRF2BP2, FXYD5, RFC4, SF3A3, YWHAQ, SGO2, NAP1L4, IFT25, TAF15, TTF2, RFWD3, ESCO2, NUDT21, WEE1, RFC1, TUBA1C, DEK, NCAPG, PARPBP, CENPH, GGCT, POLA1, NUDT8, FBXO5, SUMO2, TTK, TRIM59, GEN1, ASPM, FEN1, UBE2T, HNRNPAB, HSPD1, SAC3D1, FANCD2, THRAP3, MAD2L1, KIF18B, RDX, KIF20A, HMGB2, PHF19, TROAP, HDAC2, DDX39A, LSM3, HNRNPH1, SSRP1, NCAPD3, PSIP1, ATAD2, LRR1, STIL, PPIA, KIF23, CARHSP1, MIS18BP1, GMNN, HNRNPA3, TIMM10, GPSM2, SQLE, CDKN3, MGME1, CENPA, KIF14, BTG3, ENO1, ASRGL1, UQCC2, NFATC2IP, TRIM28, NUF2, NRGN, RANGAP1, RBM8A, FANCI, RACGAP1, IFI16, BUB1, PTTG1, DTL, RCCD1, MT-ATP6, CBX5, BCL2L12, DHCR24, MTFR2, HNRNPA2B1, CDCA3, CCDC34

Column: NIHMS2099510-supplement-3.xlsx-DLAM_gene_sets-Unnamed_45
Genes (367): TRMT112, SET, RAN, APBB1IP, HNRNPH1, H2AX, RNASE2, EMP3, TUBA1C, RBM8A, HNRNPA3, DCXR, PTTG1IP, DAZAP1, KPNA2, ACTG1, NASP, DYNLL1, INCENP, HNRNPA1, MTHFD2, YBX1, UBALD2, H2AZ2, SGO1, ALDH7A1, MRPL51, TMEM160, UBE2C, S100A9, BARD1, CDC25B, PRC1, CCT5, RPL39L, KIF15, KHDRBS1, ERH, CLIC1, CDK1, LMO7, HNRNPR, ARHGAP11A, PLK1, KPNB1, CENPA, SGO2, BZW1, RPA3, PSMD2, IQGAP1, SRSF3, CNTRL, CKAP5, SNRPF, HNRNPA2B1, RACGAP1, NDC80, MSMO1, HNRNPD, HMGN2, RBBP7, PSMA4, ZWINT, INSIG1, SACK1D, PTMS, TIMM10, LSM3, KIF20B, CCNA2, BIRC5, MZT2B, TMEM97, DEPDC1, GNAI2, FANCI, CHCHD2, HADHA, SUN2, DDX39A, PSMB6, IDH2, CCDC88A, LMNB1, DNAJC8, DDX21, RPS27L, BAZ1A, PARPBP, ENY2, LRRFIP1, TYMS, TMEM71, CDCA3, YWHAE, AURKA, DEPDC1B, AURKB, PCNT, ACAT2, SMC2, NUDT1, GNB2, LSP1, CCDC18, KNSTRN, KIFC1, DCTN3, FDPS, CKS2, EBP, CENPW, H3-3A, TPX2, RCCD1, BUB3, ALYREF, TK1, TMED9, ANP32E, PPIA, MRPS18C, KMT5A, TOP2A, ITGA6, XPO1, LDHA, DCK, TACC3, LBR, COX8A, SPDL1, MT-ATP6, CIT, LSM5, EIF5A, RNF26, UQCC2, HNRNPM, KIF14, CKAP2, SNRPB, IDI1, BTG2, IRF2BP2, SNRPD2, SQLE, PSMB3, CENPF, TUBB, ARL6IP1, HDGF, HMGCR, ANP32A, TXNDC12, RUNX3, PLAC8, LGALS1, ODF2, ANLN, UBB, HNRNPH3, SNCA, VSIR, DIAPH3, SNRPA, BRCA2, VIM, CALM3, DLGAP5, CDKN3, CALR, CBX5, SKA2, JPT1, CENPK, TMPO, PSMC3, TRIOBP, HMG20B, HJURP, CALM2, SON, ILF2, HMGN1, PIF1, IK, EMC9, FDFT1, UBE2S, CEP55, SEPTIN7, POLE3, DCP2, TUBB4B, PRR13, HSP90B1, DCAF7, PLIN3, CENPE, COX20, SPAG5, RAC1, ANAPC11, B3GNT5, CDKN2A, CCNI, TTF2, IRF8, KNL1, GNG5, KIF18A, YWHAQ, ENSA, HERC5, DDX6, CIP2A, MELK, NPTN, HMGB3, AP1S2, SMC4, ACTR3, YWHAZ, FADS1, KIF11, CENPN, SCLT1, MAZ, GNB1, NCAPH, HMGCS1, H1-2, GAPDH, PHF19, BANF1, ARPC3, HNRNPUL1, NCAPG, PRRC2C, LSM4, PSME2, SFPQ, NUCKS1, GPR183, DEK, KIF4A, G2E3, ASXL1, FOXM1, CKAP2L, ZDHHC12, GPSM2, ANAPC15, KIF22, EXOSC8, RNF5, DNMT1, PPP1CA, HNRNPC, TOP1, BUB1, ECT2, MZT2A, CDK2AP2, DBF4, KIF20A, TPM4, MAD2L1, PTTG1, GTSE1, SRP9, CENPM, DTYMK, RANGAP1, NUF2, HSD17B11, KIF23, CBX3, DHCR24, RCBTB2, SNRPG, CDC42, CCAR1, PRR11, RAD21, PTGES3, ANXA1, CNIH4, ENHO, SPC24, S100A8, H2AZ1, TPM3, SHCBP1, MKI67, BRI3BP, CCNB2, VDAC3, ASGR2, RAC2, EIF4G2, GSTP1, HMGB1, NEK2, FUBP1, XRCC6, H3-3B, UBE2F, HNRNPK, CDCA8, TTK, TUBA1A, CFL1, ANP32B, CCNF, ASPM, CKS1B, MTPN, SRSF7, PTMA, BUB1B, LYZ, CEP350, CCNB1, NCAPD2, TPR, ARPC2, BCL2L12, STMN1, MS4A4A, CELF2, MIS18BP1, TMEM106C, TUBA1B, SMC1A, MT-ND6, CDKN2C, GLRX5, HMGN5, H4C3, HNRNPDL, ERG28, ATP5IF1, CDCA2, RBMX, KIF2C, CDK5RAP2, SNRPD1, YWHAH, NCAPG2, SNRPE, ACTR2, CDC20, PCLAF, BHLHE41, KIF5B, HP1BP3, NUSAP1, GGH, MZT1, HMMR, SAPCD2, HMGB2, SNRPA1, TROAP

Column: NIHMS2099510-supplement-3.xlsx-DLAM_gene_sets-Unnamed_46
Genes (301): MT-ND5, CNFN, CTSA, EVI2A, NCOA3, RNASET2, KCTD12, EEF2, LGALS3, LRP1, LGMN, CHCHD10, CASP1, ATP6AP1, FCER1A, TLR2, S100A11, IFI6, RPS27, WSB1, TPST2, SLAMF8, GPNMB, SNAP23, ADAMDEC1, C1QC, ALKBH7, BLVRB, A2M, TREM2, COMT, MTUS1, RPL12, GRN, LAMP1, LYSET, KCNK6, CCL3, PFDN5, RAB42, RSRP1, SLAMF7, BRI3, HLA-DMB, TYROBP, CD84, CEBPB, RAP2B, NPC2, RPS27L, FCMR, CCND1, CPVL, NCOA4, PEBP1, CCL4, EIF1, MS4A7, NINJ1, PGLS, PRNP, FERMT3, RPL10, UQCC5, CD36, HLA-DRA, ABCA1, ADORA3, CMKLR1, FCGR1A, LIMD2, PLA2G7, APOE, UQCR11, ENTPD1, NACA, LPAR6, CAPZB, MSR1, MARCKS, ADISSP, TXN, CD63, SLC15A3, SELENOP, BIN2, RNF149, PPM1N, PLXDC2, A1BG, TCEAL8, LACC1, CD4, ATOX1, CTSD, MYL12A, TGFBI, CSTB, M6PR, GSTM3, ADA2, LMO2, PLD3, BST2, CISD3, FAM20C, CTSC, GM2A, FCER1G, HM13, ID3, ARL4C, TIPE2, DNASE2, CKB, PYGL, CEBPD, RACK1, AGR2, ACER3, TRPM4, LY96, SMYD3, CDK6, CLN8, MGAT1, RESF1, PABPC1, MXD4, LRMDA, GATM, HMOX1, SLC7A8, ATP1B1, PRKAR1A, SERINC1, BTF3, PNRC1, CD86, ZFP36L1, MCRIP2, COMMD6, EIF4A2, SARAF, NBDY, TGFBR2, CCDC85B, CREM, LYZ, DOCK4, ANOS1, GRINA, B2M, FAM162A, GPR34, RNASE6, CCR1, IDH1, FCGR2A, CTSL, FSCN1, FUCA1, SLCO2B1, APRT, CST3, SERPINB9, TCEAL4, WDR26, NCF1, RNF130, N4BP2L2, RABAC1, ZMAT3, ISG15, IGF1, STAB1, FOXN3, CORO1B, TNFRSF14, RPL34, MARCKSL1, SUPT4H1, C3AR1, CD14, FABP5, TNFSF12, EIF4B, TTYH3, PDE4DIP, EEF1A1, CD163, MRC1, SAT2, SOD2, NAIP, NRP1, HLA-DQB1, HAVCR2, RPL35A, LTB, GAS7, CTSS, SLC11A1, BEX4, SRGN, FUOM, EIF3E, EID1, IL1B, TXNIP, CCNG2, FTH1, EVI2B, SERPINF1, C5AR1, PMP22, FTL, FCGR3A, RAB32, LGALS1, PSAP, RNF13, LIPA, SH3BGRL, CST7, ATP6V1G1, CXCL16, HLA-DPB1, PTPRE, SLC67A1, GNS, SERPINB6, USP53, C1QA, TYMP, ZEB2, IL10RA, SH3PXD2A, IGFBP4, PEPD, CYFIP1, CD9, CD68, TGFBR1, TEX264, SERPINB1, HLA-E, NICOL1, PILRA, SGPL1, ATF5, NPL, MAF, BID, DAB2, FCGRT, MAFB, RPS13, SLC7A7, TMEM106A, CREBRF, TAF7, CTSZ, UBC, SAT1, NME3, HEXA, SQSTM1, SDCBP, APOC1, ITGAX, CFLAR, ENG, ATP6V1F, DNPH1, GLMP, BMP2K, COX14, ATP6V0A1, GPR84, TIMP2, ADAM28, SNRPN, S100B, TRAPPC6A, NABP1, ATP6V0E1, HSD17B14, TMIGD3, SPP1, VSIG4, RPL5, PRDX1, ITM2B, DSTN, CREG1, CTSB, NOP10, HLA-DQA1, ASAH1, ATP6AP2
